Paper: PMC6121661
Source: Rummagene, which extracts columns of genes from supplementary tables. Genes are given as human symbols even where the study used another organism, and not in the table's order.

Column: ijms-19-02337.nxml--Class
Caption: reported an overexpression of HDAC6 in primary and cultured myeloma and lymphoma cells [42,58,59] (**Table 2**)  Expression of Histone Deacetylases (HDACs) in lymphoproliferative diseaseIHDAC2HDAC3HDAC8IIAHDAC5HDAC7HDAC9IIBHDAC10IIISIRT 2SIRT 3SIRT 4SIRT 5SIRT6SIRT7IV
Genes (10): HDAC8 ST6GALNAC4 HDAC10 HDAC9 HDAC7 SIRT6 HDAC2 HDAC3 SIRT7 HDAC5
